Paper: PMC8739717
Gene lists read by software from the paper's tables and supplementary files (Rummagene). Names were converted to human gene symbols, whatever the organism studied; row order is not kept.

Column: 12871_2021_1552_MOESM1_ESM.doc-1-Genes_screened_by_univariate_Cox_regression
Caption: and interleukin-8 (IL-8). The analysis flow plot is shown in Supplemental Material (SM) Fig. **1**  Additional file 1
Genes (348): RBX1, HLA-DMA, TRAT1, PSMA6, FAM43A, GIMAP7, OXNAD1, ANKRD55, TPM1, TGFBI, CASP5, EVL, NOA1, GCLM, MYCL, SKAP1, CA1, MCUB, OLAH, IL27RA, EPHX2, AGTRAP, APOL3, LYSMD2, ARHGEF3, M6PR, TPST1, IL23A, NFATC3, RNASE3, MAFG, SH3GLB1, MGA, HVCN1, BTN3A2, GAR1, MRI1, FOXJ3, GYPB, ANKRD9, CPVL, NIPAL3, KREMEN1, TLCD4, CD74, RAB13, GRAMD1A, TSPAN2, RASGRP1, AHSP, ATP8B4, CDKN2C, TTC39C, RNF11, TCTN1, MAD1L1, UBASH3A, TAP2, NFATC2, TNFRSF25, CD6, CD2, NME4, FGL2, LY86, GIMAP1, CEACAM6, ADGRE3, CD81, PPM1K, ENY2, TNFRSF10B, KLRD1, VNN1, SNRNP200, SBK1, SLC14A1, GIMAP5, CPEB4, ELANE, CTSG, KLF2, HLA-DRA, MACIR, PSMG2, PYGL, DCUN1D1, CRTC3, TRIT1, TNRC6C, SAMD3, PCYOX1L, GIMAP6, COX7B, DPEP2, KLRG1, BLCAP, CHPT1, HES6, TGFA, IFIT2, TBX21, CCR5, GATA2, PLEKHA1, ADRB2, DDIAS, ISCA1, YOD1, GGH, AUTS2, TIAM1, PRKCH, BCL2A1, LRRN3, ASPH, PROK2, MXI1, ZNF573, PDZD8, XYLT1, DROSHA, CEACAM21, NAAA, TRABD2A, ADAM9, F5, BPGM, UBE2L6, FAM117B, ARL4A, HLA-DPB1, SMOX, MAOA, PTGDS, VSIG4, CD3D, TTYH2, EOMES, LEF1, SESN3, CLIC3, IFT20, PTCH1, UTRN, RIOK3, SPTB, LPXN, ARHGEF18, LYAR, BCL11B, LRRC47, EXOSC10, CPPED1, SYNE2, FCER1A, PILRA, FAM78A, TTC9, RNF182, FLT3LG, SIAH2, CARD16, DEFA4, TRAF5, GNLY, DHRS3, SIRPG, AKAP19, BTG1, P2RY8, PSME1, MAN1A1, PCED1B, DYRK2, DNAJC9, H1-2, RFTN1, HMGB2, UBAP1, IER3, FURIN, HLA-DPA1, CST3, FHIP1B, NOSIP, IL2RB, MPEG1, ZNF275, ERO1A, SLC36A4, LCK, RAP1GAP, PRPF8, RNF125, GPR18, CD1D, ZBTB38, TLR5, CCL5, SGK1, FGFBP2, DENND2D, TXK, IL32, CHIT1, TBC1D4, PLAAT4, KRT23, PYHIN1, GADD45A, BTN3A1, CHST7, SLC20A1, CX3CR1, FECH, UBE2H, MS4A3, CACNA2D3, SPON2, TTC19, CDC42BPA, CD3E, COMMD6, PAQR8, CEACAM8, PPP4R2, CD24, HLA-DRB1, PJA1, ZNF512, CAMP, STK39, PAFAH2, FCGR1A, UBE2F, HLA-DMB, KLRK1, SLC25A40, CCR3, TFDP1, CHMP7, THBS1, ITGAM, GATA3, GIMAP4, SH3YL1, H2BC21, ASTE1, LDLR, IFIT1B, SEC62, STMN3, BIN1, NUCKS1, HBD, NMT2, CRTAM, SLC7A6, IL4R, PRSS23, CD8B, AZI2, CD3G, SLC4A7, CALHM2, GBP5, IRF1, CISD2, GAL3ST4, LTB, MIDEAS, PRKCQ, RSL24D1, DPP4, IL1R2, ABI3, ATOSB, NAIP, REPS1, TRIB2, EIF3D, ARG1, SIDT1, PPTC7, NELL2, H3C4, ADGRG1, NRROS, RABL2B, EAF2, CCNB2, RPS27L, CD160, WFDC1, GZMM, FKBP1B, CLEC10A, GRB10, XK, RTL6, ARL14EP, NUDT4, CTNNAL1, DOCK10, AKNA, G0S2, BTN3A3, RABL2A, JAK1, FCGR3A, S1PR5, UBE2C, SVBP, SAMSN1, CTSO, ADA2, TRMT13, PTPRCAP, PITPNC1, MAML2, POM121, RUNX3, NSUN3, COXFA4, LGALS2, POC1B, ARL4C, PECAM1, FBXO21, MATK, CD96, AIM2, SLC66A3, PDCD10, CYTH1, ZDHHC3, NLRP1, GZMH, MYCBP2, RNF44, MPO, HMBS, TNFSF13B, CLSTN1, DAAM2, CREG1, LSM1

Column: 12871_2021_1552_MOESM1_ESM.doc-2-Genes_screen_by_LASSO_EPHX2
Caption: and interleukin-8 (IL-8). The analysis flow plot is shown in Supplemental Material (SM) Fig. **1**  Additional file 1
Genes (32): DDIAS, SH3GLB1, KRT23, ANKRD55, NME4, CX3CR1, LRRN3, ADRB2, GIMAP4, PDZD8, RAP1GAP, CAMP, IER3, RABL2B, NUCKS1, TTC9, LDLR, PCYOX1L, CD1D, DHRS3, TBC1D4, VSIG4, PPM1K, RPS27L, H3C4, PSMG2, PAFAH2, CD160, DAAM2, ERO1A, FHIP1B, DEFA4
